Paper: PMC8162186
Source: Rummagene, which extracts columns of genes from supplementary tables. Genes are given as human symbols even where the study used another organism, and not in the table's order.

Column: cns-10-72.nxml-Table_2-Gene
Caption: The main molecular alterations and their characteristics are summarized in **Table 2**  Molecular alterations in meningioma and their clinical significanceSMOAKT1TRAF7KLF4POLR2ANF2BAP1Epigenetic modificationsCDKN2A
Genes (8): BAP1, CDKN2A, SMO, AKT1, NF2, POLR2A, TRAF7, KLF4
